Paper: PMC9615552
Source: Rummagene, which extracts columns of genes from supplementary tables. Genes are given as human symbols even where the study used another organism, and not in the table's order.

Column: fmicb-13-960326.nxml--Human_host_receptor
Caption: of polymorphisms are directly associated with different phenotypes of infectious diseases of the gut (**Table 1**)  Table showing important examples of human host receptors, their polymorphisms and their associated diseasesToll-like receptors (TLRs)TLR1TLR2TLR3TLR4TLR5TLR6TLR7TLR8TLR9TLR10NOD-like receptors (NLRs)NOD2NLRP1NLRP3NLRP7NLRP12G-protein coupled receptors (GPCRs)CaSRCXCR4EDNRBFSHRFPR1FZD4GNRHRGPR54GPR56LGR8MASS1MC4RRHOAVPR2ß1 Adrenergic receptorß3 Adrenergic receptor
Genes (28): NLRP1, TLR9, RXFP2, NOD2, NLRP12, NLRP3, TLR8, TLR2, CXCR4, TLR7, TLR6, TLR5, FPR1, GNRHR, EDNRB, RHO, MC4R, TLR10, AVPR2, TLR3, ADGRV1, TLR1, FSHR, FZD4, KISS1R, ADGRG1, TLR4, NLRP7
